Paper: PMC13651118
Source: Rummagene, which extracts columns of genes from supplementary tables. Genes are given as human symbols even where the study used another organism, and not in the table's order.

Column: v1.xml-Table_2-gene_ID; v1.xml-Table_2-gene_name
Genes (13): AFAP1L1, CDH3, CX3CL1, DIPK2B, ITGB4, ITGBL1, KRT19, LTF, LY75-CD302, MUC5B, MYOCD, PIGR, TNFRSF6B

Column: v1.xml-Table_2-gene_ID_1; v1.xml-Table_2-gene_name_1
Genes (12): ALPP, C4BPB, CAPN6, EHF, ELF3, KRT7, NPAS3, PCDHA9, PKHD1L1, SELE, WFDC2, ZNF366
